Paper: PMC2375002
Source: Rummagene, which extracts columns of genes from supplementary tables. Genes are given as human symbols even where the study used another organism, and not in the table's order.

Column: gb-2007-8-8-r172.nxml--Human_ortholog
Caption: and copulation (ken and barbie). Three of the mutations are in computationally predicted genes (CG335**2**)  Functional tests of candidate genesMBLN1AMPHDNAJC5BFAM20APDCD4KIF14
Genes (5): KIF14, PDCD4, DNAJC5B, FAM20A, AMPH
